Gene lists read by software from the paper's tables and supplementary files (Rummagene). Names were converted to human gene symbols, whatever the organism studied; row order is not kept.

Genes (6): ABO, ADRA1A, ALKBH1, ANKRD36, ANKRD36B, CLPTM1L
Column: gkaf1257_supplemental_file.pdf-3-Gene

Genes (8): GPCPD1, RRP1, SLC37A3, SNW1, SUN1, TERT, TYSND1, ZDHHC11
Column: gkaf1257_supplemental_file.pdf-4-CLPTM1L

Genes (6): ATP13A1, C4orf36, FNDC4, GATAD2A, GCKR, HSD17B13
Column: gkaf1257_supplemental_file.pdf-5-Gene_Symbol

Genes (5): HSD17B13, NRBP1, PPM1G, SNX17, TM6SF2
Column: gkaf1257_supplemental_file.pdf-6-HSD17B13

Paper: PMC12807705
